Paper: PMC10197894
Source: Rummagene, which extracts columns of genes from supplementary tables. Genes are given as human symbols even where the study used another organism, and not in the table's order.

Column: ijbsv19p2599s1.pdf-0-Gene_name
Caption: Supplementary figures and tables  Click here for additional data file
Genes (10): FLI1 GLI2 IKZF1 MSANTD3 MSC MYC NFIL3 PRRX1 TEAD2 TWIST1
